Paper: PMC9234708
Gene lists read by software from the paper's tables and supplementary files (Rummagene). Names were converted to human gene symbols, whatever the organism studied; row order is not kept.

Column: main.nxml--Gene
Caption: logFC values from Control vs. IDC and Control vs. ILC analysis are added in **Table 1**  The top 20 differentially expressed hub genes interacting with ALP genes and their expression in invasive ductal (IDC) and invasive lobular (ILC) carcinomapValueALPLALPGALPIALPPAQPEPBMP2CATCD34COL10A1FGF10FGF7FOLR2GCH1GPLD1IGF1LY6EMMP13MRAPPPARGRUNX2
Genes (20): ALPG ALPI ALPL ALPP BMP2 CAT CD34 COL10A1 FGF10 FGF7 FOLR2 GCH1 GPLD1 IGF1 LVRN LY6E MMP13 MRAP PPARG RUNX2
